Gene lists read by software from the paper's tables and supplementary files (Rummagene). Names were converted to human gene symbols, whatever the organism studied; row order is not kept.

Genes (9): ARHGEF17 IPO9 KIF18A MSH3 MYLK NDRG1 PRKAG2 STAT4 TBC1D8B
Column: 41467_2025_57142_MOESM1_ESM.pdf-0-Unnamed_0

Paper: PMC11865444
